Paper: PMC13607157
Gene lists read by software from the paper's tables and supplementary files (Rummagene). Names were converted to human gene symbols, whatever the organism studied; row order is not kept.

Column: v1.xml-Table_2-Locus; v1.xml-Table_3-Locus_HLA
Genes (6): HLA-DPB1 HLA-A HLA-DQB1 HLA-DRB1 HLA-B HLA-C
